Source: Rummagene, which extracts columns of genes from supplementary tables. Genes are given as human symbols even where the study used another organism, and not in the table's order.

Genes (222): AADAC, ABL1, ADCY1, ADCY9, ADCYAP1, ADM, AKR1C3, ALDOA, ALPL, ANK2, APBA1, ARHGAP1, ARHGAP44, ARHGEF17, ARL4C, ASPA, ATP2A2, ATP5F1B, ATP5PO, ATRX, BARD1, BDKRB2, BHMT, BSN, C1QB, CACNB2, CADM3, CADPS, CAMK2G, CAP2, CAPNS1, CAPZA1, CARM1, CCNB1, CDH18, CDH19, CDK18, CDKN3, CHD5, CHGA, CHST3, CKB, CKMT1B, CNN2, COL3A1, CREB5, CRYAB, CTSA, CUL5, CXCL10, CYB5A, CYC1, CYP2B6, CYP51A1, DCTN2, DCX, DHCR7, DNAH17, DNASE1L1, DNM1, DPF2, DPM1, DPT, EFNA1, EIF4E, ELF4, ENO2, ENPP2, ENTPD3, EPHB6, EPYC, ERBB3, ERCC5, EXTL1, EZR, FANCG, FDPS, FGF9, FKBP5, FLII, FOXF1, GABBR2, GABRE, GABRG2, GATD3, GFPT1, GFRA2, GLRB, GLS2, GNA12, GNAI1, GPX1, GRAMD1B, GRIK2, GRN, GSTP1, HBA1, HCN2, HIVEP1, HLA-A, HOPX, HSPA1A, IARS1, IFITM3, IGF2R, IGFBP6, IGL, IL10RB, IL6R, INPPL1, INSR, IRF1, ITGAE, ITGB5, ITPKB, JCHAIN, KCNAB2, KIF3C, KLF9, LAMP2, LEFTY2, LPAR1, LRP3, MAL, MAPK9, MBP, MEST, MSN, MTUS2, MYH10, MYO7A, MYT1L, NALF1, NCAM1, NDRG4, NINJ1, NMNAT2, NSF, NSG1, NTRK3, OBSL1, OGG1, PAIP2B, PCLO, PCNX2, PCSK6, PFN2, PGR, PI4KB, PIAS1, PIP4K2A, PKLR, PLK2, PLLP, PMM1, PMP22, PPFIA3, PPP2R5B, PPP3CB, PPT1, PRDX1, PROCR, PRRG1, PSEN1, PSG3, PTH1R, PTPRB, PTPRJ, PYGB, RAB2A, RBMX, REEP2, RIMBP2, RNASE1, RNASET2, RNF13, RPL21, RPS4X, RTN2, SCN1B, SFRP1, SGCA, SH3BGR, SH3GL2, SH3GL3, SLC10A1, SLC12A5, SLC25A6, SLC6A8, SNAP25, SNAP91, SNPH, SNRPN, SOD1, SPOCK1, SPOCK2, SPOCK3, SPTBN2, STMN2, STXBP1, SULT4A1, SYNGR3, SYNJ2, SYT1, TAGLN3, TF, TGFB3, THAP12, THBS2, THY1, TMEM151B, TRAPPC10, TUBA4A, TUBB2A, UBA1, UBA52, UNG, USP6NL, YWHAH, ZNF536, ZP3, ZSCAN21
Column: pone.0086643.s003.xlsx-DEG_Lindberg_and_Tajouri_Human-Gene_Symbol_Human
Caption: Supplemental **Table S3**  List of differentially expressed genes in multiple sclerosis based on the studies of Lindberg et al. (2004) and Tajouri et al. (2003). (XLSX)  Click here for additional data file

Genes (308): ABCA1, ABCE1, ABCF1, ABCG1, ACIN1, ACVR1B, ACVR2A, ACVR2B, ADM, ADORA1, ADORA2A, ADORA2B, ADRB3, AIMP1, AKT1, ALAS2, ALG2, ALG5, ANKH, ANXA1, ANXA11, ANXA2, APLN, APOE, ARF6, ARHGDIB, ARPP19, ATF4, ATOX1, ATP1A1, ATP1A2, ATP6AP2, ATP7A, AVPR1A, B3GALNT1, B3GALT4, B4GALT1, BAK1, BANF1, BCAR1, BCL2, BCL2L1, BECN1, BMP1, BMP4, C2, CACNA1A, CADM1, CALR, CAMLG, CANT1, CAV1, CCKBR, CCR5, CD164, CD1D, CD34, CD36, CD37, CD4, CD47, CD7, CD81, CD83, CDH13, CDKN1C, CDO1, CEBPB, CHRD, CHUK, CLCN3, CLN3, CNIH1, COL12A1, COL1A2, COL2A1, CP, CSF1, CTSC, CTSS, CX3CR1, CXCL12, CXXC5, DDIT3, DERL1, DOLPP1, DPM1, DPP8, ECM1, EEF1D, EGLN2, ELF3, ENTPD1, ERP44, ETS1, EXT1, F11R, F2, F2R, FADD, FASLG, FCGRT, FGD1, FGFR1, FGFR3, FKBP1A, FLNA, FOS, FOSL1, FOXO3, FTH1, FUT8, FYN, GALNT1, GALNT2, GAP43, GATA3, GCLC, GCNT1, GCNT2, GFUS, GHR, GIT1, GJA1, GLCE, GNA12, GNAQ, GOLT1B, GPX1, GRK5, GTPBP1, HELLS, HGS, HIF1A, HMOX1, HNF4A, HPS4, HRH1, IFITM2, IFITM3, IFNGR2, IGF1, IGF2, IGFBP4, IKBKE, IL16, IL18, IL1A, IL2RG, IL6ST, IL7, INHA, IRF7, IRF8, ISG20, ITGB1, JAG2, KCNN4, KRT1, LAMTOR5, LBP, LCP2, LDB1, LDLR, LGALS1, LGALS3BP, LIG1, LIG3, LIPC, LITAF, LMAN1, LRP2, LSP1, LTBR, LY86, LYN, LYST, MAFB, MAL, MAN1A2, MAN2B1, MAP3K3, MAP3K7, MAPK8IP3, MBL2, MDFIC, MDK, MGLL, MGP, MMP9, MOGS, MPDU1, MSX2, MYD88, NCOA6, NDFIP1, NDFIP2, NDST1, NDUFS1, NEK6, NF2, NFE2L1, NFKB1, NLK, NOTCH4, NPC2, NPR3, NUP62, OSTF1, OTUD7B, PABPC4, PFKFB1, PLAT, PMM2, POMGNT1, POSTN, PPARGC1A, PPM1A, PPP5C, PPT1, PRDX1, PRELID1, PSEN1, PSEN2, PSENEN, PSMB10, PTEN, PTGER4, PTH1R, PTPRCAP, RAB3D, RALBP1, RELA, RFX1, RGS14, RGS2, RGS3, RGS4, RGS5, RHOA, RHOC, RHOH, RPN1, S100A8, S100A9, SART1, SCG2, SDF2, SELENOS, SEMA3C, SERP1, SERPINE1, SHC1, SLC11A1, SLC12A4, SLC25A10, SLC2A4, SLC35B2, SLC9A1, SMAD3, SMAD4, SNRK, SNX6, SOCS3, SOD1, SPARC, SRGN, ST6GAL1, ST8SIA2, ST8SIA3, STAT1, STAT3, STAT5A, STAT5B, STT3A, TARBP2, TBK1, TBX3, TCF12, TCIRG1, TFPI, TGFA, TGFB1, TGFB2, THBD, TIAL1, TMED4, TMEM9B, TNF, TNFAIP1, TNIP1, TPD52L1, TPP1, TRADD, TSPAN6, TSPAN7, TSPAN8, UFD1, UGDH, URI1, VOPP1, VPS45, VTN, VWF, YJU2B, YTHDF2, ZEB1, ZNF148
Column: pone.0086643.s009.xlsx-Tabelle1-HUGO
Caption: ; Supplemental **Table S9**  List of the genes comprised in the 21 commonly enriched gene sets in diseased versus control individuals of multiple sclerosis, experimental autoimmune encephalomyelitis, Theiler’s murine encephalomyelitis virus-induced demyelinating disease, and transgenic tumor necrosis factor-overexpressing mice revealed by Gene Set Enrichment Analysis (GSEA). Red = positive fold change, Green = negative fold change, FC = fold change, q = false discovery rate.(XLSX)  Click here for additional data file

Paper: PMC3903571
